Source: Rummagene, which extracts columns of genes from supplementary tables. Genes are given as human symbols even where the study used another organism, and not in the table's order.

Genes (5): APOL6, MX2, SAMD9, SP100, PARP14
Column: jciinsight-6-147170-s067.xlsx-Supplemental_Table7-Intersected_Gene
Caption: Supplemental tables 1-9

Paper: PMC8783694
